Source: Rummagene, which extracts columns of genes from supplementary tables. Genes are given as human symbols even where the study used another organism, and not in the table's order.

Genes (20): PPARG, SOX9, ALPL, SPARC, PHEX, SOST, CXCL12, SP7, DKK1, MMP14, UGDH, TNFSF11, DMP1, TNFRSF11B, PDPN, FGF23, FABP4, HPRT1, RUNX2, MEPE
Column: kez130_supplementary_data.docx-1-Gene_symbol
Caption: collected and processed on the day of the surgery and are detailed in the **Supplementary Table S1**  Click here for additional data file

Genes (13): FGF23, SP7, MMP14, TNFRSF11B, DKK1, SOST, CXCL12, FABP4, MEPE, PHEX, ALPL, DMP1, TNFSF11
Column: kez130_supplementary_data.docx-2-OSTEOCYTES
Caption: collected and processed on the day of the surgery and are detailed in the **Supplementary Table S1**  Click here for additional data file

Genes (9): DMP1, MMP14, PHEX, SOST, SP7, DKK1, CXCL12, MEPE, FGF23
Column: kez130_supplementary_data.docx-3-MSCs; kez130_supplementary_data.docx-4-HLCs
Caption: collected and processed on the day of the surgery and are detailed in the **Supplementary Table S1**  Click here for additional data file

Paper: PMC6758575
